Source: Rummagene, which extracts columns of genes from supplementary tables. Genes are given as human symbols even where the study used another organism, and not in the table's order.

Genes (6): LRP1B MYPN ATOH7 RFTN1 ZNF157 PBLD
Column: ddq144.nxml--Nearest_gene
Caption: of smaller effect, we performed a meta-analysis of the Australian and UK cohorts (Table **2**)  Directly genotyped variants identified on meta-analysis associated with optic nerve endophenotypes (P < 5 × 10−7)PBLDATOH7RFTN1MYPNHSP90B3PLRP1BZNF157

Paper: PMC2883339
